Paper: PMC5061611
Source: Rummagene, which extracts columns of genes from supplementary tables. Genes are given as human symbols even where the study used another organism, and not in the table's order.

Column: v1.xml-Table_1-HGNC_Symbol1
Genes (22): ABO, ACHE, AQP1, AQP3, ART4, B3GALNT1, BCAM, BSG, CD151, CD55, CR1, ERMAP, FUT1, ICAM4, KEL, OCA2, RHAG, SEMA7A, SLC14A1, SLC4A1, XG, XK

Column: v1.xml-Table_1-CD_No
Genes (29): A4GALT, ABCB6, ABCG2, ABO, ACHE, ACKR1, AQP1, AQP3, ART4, B3GALNT1, BCAM, BSG, CD151, CD44, CD55, CR1, ERMAP, FUT1, FUT3, GBGT1, GCNT2, GYPC, ICAM4, KEL, RHAG, SEMA7A, SLC14A1, SLC4A1, XK

Column: v1.xml-Table_1-Known_or_Proposed_Function
Genes (14): ACKR1, ART4, BCAM, BSG, CD151, CD44, CD55, CR1, GYPC, ICAM4, KEL, RHAG, SEMA7A, SLC4A1
